Source: Rummagene, which extracts columns of genes from supplementary tables. Genes are given as human symbols even where the study used another organism, and not in the table's order.

Genes (7): PPP1R15A PRICKLE3 RNF34 SGO2 SMCO1 SYNPO ZNF384
Column: 12864_2013_6235_MOESM7_ESM.docx-2-Gene_human_mouse_orthologue
Caption: well as genic regions in comparison with breed horses (Table 2). A total of 810,68**7**  Additional file 7: Characterization of private variations with possibly damaging effects. Private SNPs and INDELs which are predicted to cause a loss of stop codon, exon deletions as well as codon changes are shown. (DOCX 49 KB)

Genes (7): PAXIP1 PRPF40B RYR1 SGSM1 SYNPO2L TAS2R3 TGM1
Column: 12864_2013_6235_MOESM7_ESM.docx-3-Gene_human_mouse_orthologue

Genes (11): A1BG C6orf136 DZIP1L KRTAP4-1 L3MBTL2 PCM1 PHRF1 SNAPC4 SOCS3 TBC1D10B ZUP1
Column: 12864_2013_6235_MOESM7_ESM.docx-4-Gene_human_mouse_orthologue

Genes (6): CASR CEP170B MLLT6 MRNIP PTP4A1 SLC5A2
Column: 12864_2013_6235_MOESM7_ESM.docx-5-Gene_human_mouse_orthologue

Genes (8): C1orf174 HOXB3 KRT3 MICU1 PARP10 PNLIPRP3 PRSS54 TCP11L1
Column: 12864_2013_6235_MOESM7_ESM.docx-7-Gene_human_mouse_orthologue

Genes (9): ALMS1 BARHL2 GPR149 NCOA6 NRN1L OR5I1 POU6F2 RBM27 SLC26A8
Column: 12864_2013_6235_MOESM7_ESM.docx-8-Gene_human_mouse_orthologue

Genes (6): ATP11B CEP164 KANK1 SMAP1 SON VEZF1
Column: 12864_2013_6235_MOESM7_ESM.docx-9-Gene_human_mouse_orthologue

Genes (10): CABS1 CEP78 CLASP1 DIAPH1 DNAJC1 EMILIN2 FGD6 KLHDC4 LANCL1 USHBP1
Column: 12864_2013_6235_MOESM7_ESM.docx-10-Gene_human_mouse_orthologue

Genes (5): BRDT HIPK3 KRT3 NKX2-3 TEP1
Column: 12864_2013_6235_MOESM7_ESM.docx-11-Gene_human_mouse_orthologue

Paper: PMC4097168
